Paper: PMC10768115
Gene lists read by software from the paper's tables and supplementary files (Rummagene). Names were converted to human gene symbols, whatever the organism studied; row order is not kept.

Column: 12967_2023_Article_4813.nxml--Gene
Caption: at 95 °C for 5 min, followed by 40 cycles at 95 °C for **1**  Primers used in real-time PCRChemR23NLRP1NLRP3NLRC4AIM2β-actin
Genes (5): AIM2 CMKLR1 NLRC4 NLRP1 NLRP3
